Paper: PMC3212423
Gene lists read by software from the paper's tables and supplementary files (Rummagene). Names were converted to human gene symbols, whatever the organism studied; row order is not kept.

Column: 1752-0509-4-158.pdf-3-Unnamed_1
Genes (12): ANTXR2, CRIP1, DDR2, DUSP1, FOS, FOSB, HILPDA, KLF6, NR4A2, RGCC, RGS2, STC2

Column: 1752-0509-4-158-S1.XLS-Experiments-Unnamed_2
Caption: include one node between the differentially expressed genes, and the resulting network connects the **1**  Additional file 1GeneGo network details. GeneGo_Li_Resp_lithium_cocaine_network_statistics.xls is a spreadsheet detailing input parameters, output, drug targets, and hypothesis testing of the network  Click here for file
Genes (9): ANTXR2, CRIP1, DDR2, DUSP1, KLF6, NR4A2, RGCC, RGS2, STC2

Column: 1752-0509-4-158-S1.XLS-Hubs-Name
Genes (15): CREB1, CRIP1, DUSP1, ESR1, IL6, JAK1, JUN, KLF6, MYC, NR4A2, RGCC, RGS2, SP1, STAT3, TNF

Column: 1752-0509-4-158-S1.XLS-Therapeutic_Drug_to_Gene-Gene_Symbol; 1752-0509-4-158-S1.XLS-Gene_to_Therapeutic_Drug-Gene_Symbol
Genes (28): ADRB2, AR, CCKBR, CHRM1, CTNNB1, DRD1, EGFR, ESR1, GNRHR, IFNG, IL6, JUN, MAP2K1, MAP2K2, MAPK14, MAPK8, NR3C1, PIK3CA, PIK3CB, PIK3CD, PRKCE, PTK2B, PTPN11, RAF1, RARA, SRC, TNF, VEGFA

Column: 1752-0509-4-158-S2.XLS-final_results-proxy_gene_symbol; 1752-0509-4-158-S2.XLS-final_results-source_gene_symbol
Caption: ~5,000 SNPs for validation testing, and prioritize them based on functional annotation (Additional file **2**)  Additional file 2GIN details. SNPs_Prioritized_via_GIN.xls is a spreadsheet that prioritizes SNPs in and near the network genes based on functional annotation  Click here for file
Genes (131): ADCY1, ADCY2, ADCY5, ADCY6, ADCY9, ADCYAP1, ADRB2, ANTXR2, AR, ARRB2, ATF3, BATF, BCAR1, CCKBR, CCL5, CEBPG, CHRM1, COL1A1, COL4A4, CREB1, CRH, CTNNB1, CXCL8, CXCR2, DDR2, DRD1, DUSP1, E2F1, EDN1, EGFR, ELK1, ESR1, FOS, FOSB, GATA1, GNAI1, GNAI2, GNAI3, GNAO1, GNAS, GNAZ, GNB1, GNB3, GNB4, GNB5, GNG10, GNG11, GNG12, GNG2, GNG4, GNG5, GNG7, GNG8, GNGT1, GNGT2, GNRH1, GNRHR, GRB2, GSK3B, HILPDA, HRAS, IFNG, IL10, IL10RB, IL2, IL22, IL22RA1, IL2RA, IL2RB, IL6, IL6R, IL6ST, JAK1, JAK3, JUN, KLF6, LCK, MAP2K1, MAP2K2, MAPK1, MAPK10, MAPK11, MAPK12, MAPK13, MAPK14, MAPK3, MAPK8, MAPK9, MDM2, MYC, NR3C1, NR4A2, PIK3CA, PIK3CB, PIK3CD, PLCB3, PRKCE, PTK2B, PTPN11, RAF1, RAP1A, RAP1GAP, RARA, RELA, RGCC, RGS2, RUNX2, SHC1, SLC18A2, SLC9A1, SMAD2, SMAD3, SOS1, SOS2, SP1, SP3, SPI1, SRC, SRF, STAT1, STAT3, STAT5A, STAT5B, STC2, TAL1, TFF2, TGFB1, TNF, TP53, TRIB3, VEGFA
